Paper: PMC10526012
Source: Rummagene, which extracts columns of genes from supplementary tables. Genes are given as human symbols even where the study used another organism, and not in the table's order.

Column: biomedicines-11-02336.nxml--Primer
Caption: qPCR-RT primers sequences used (all selected precisely for each rat species)GAPDHIL-18TNF-aIL-10TGF-βiNOSCD163APPBACE1p16Sa-β-GalMMP9HIF-1a
Genes (8): APP, GAPDH, IL18, IL10, BACE1, TNF, CD163, MMP9
